Paper: PMC10761942
Source: Rummagene, which extracts columns of genes from supplementary tables. Genes are given as human symbols even where the study used another organism, and not in the table's order.

Column: 41598_2023_50552_MOESM2_ESM.xlsx-Table_S4-Unnamed_3; 41598_2023_50552_MOESM2_ESM.xlsx-Table_S4-Unnamed_4
Caption: with a population average of 41.4 min ± 2.0 SD (Fig. 1A; Supplementary Table **S1**)  Supplementary Tables
Genes (418): ABCA12, ABCA2, ABCA3, ABCG1, ABCG2, ADAM10, ADCY5, ADGRB3, AEBP2, AKAP12, AKR1B1, AKR1B10, AKR1D1, ANK2, ANLN, ANPEP, AQR, ASAP2, ATCAY, ATXN2L, BAG6, BAIAP3, BKGD, BRSK1, BTBD18, C1GALT1, C2CD2, CADM2, CAMTA1, CCNE1, CD180, CD248, CD86, CD93, CDH16, CDH23, CDHR1, CDHR4, CEP170, CHRNA2, CIMAP1A, CIMAP1D, CNTN2, CNTN4, CNTN6, CNTNAP2, COL10A1, COL25A1, COL8A2, COX5A, CRB1, CUBN, DDX17, DGKZ, DLAT, DLC1, DLG1, DLG5, DMP1, DNAJC14, DPP10, DPP6, DSCAM, DSCAML1, DUX4, DYNLRB1, DYNLRB2, E4F1, ECT2, EEF2KMT, EFEMP1, EFEMP2, EGF, EHBP1L1, ELAPOR1, EPN1, EPX, ERAP1, ERAP2, EVX1, EVX2, F11R, FAR1, FASTKD5, FAT1, FAT2, FAT3, FBLN1, FBLN5, FBN1, FBN2, FBN3, FGF20, FHL2, FLG, FLII, FMNL1, FOCAD, FZD1, FZD7, GALR2, GARNL3, GBX1, GFRAL, GNRHR, GPR139, GPR142, GPRIN1, GRIA1, GRIA2, GRIA3, GRIA4, GRID1, GRID2, GRIK1, GRIK2, GRIK3, GRIK4, GRIK5, GRIN2A, GRIN2B, GRIN2C, GRIN2D, GRIN3A, GRIN3B, GUCY2F, HAS1, HAS2, HAS3, HECA, HIF1A, HLF, HMCN1, HOXB7, HSPG2, IBSP, IGFALS, IGLON5, IGSF9, IGSF9B, IKZF2, IKZF5, KAT7, KCNH8, KCP, KEL, KIRREL1, KIRREL2, KIRREL3, KLF10, KLF11, KLF14, KLF15, KLF16, KLF9, KLHL5, KMT2B, KMT2E, KRT1, LCOR, LCORL, LCTL, LDLRAD1, LEO1, LHX1, LHX2, LIMCH1, LIPA, LIPF, LIPK, LIPM, LIPN, LNPEP, LPIN3, LRIT1, LRIT3, LRP1, LRP12, LRP1B, LRP6, LRRC59, LSAMP, LSM11, LTBP1, LTBP2, LTBP3, LTBP4, MAG, MAML1, MAML2, MAML3, MAN1A2, MAP2, MAP6, MAPT, MATN1, MATN2, MATN3, MATN4, MAZ, MBNL1, MBNL2, METAP1, MFHAS1, MFRP, MGAT2, MIS18A, MIXL1, MRPS28, MSI2, MTUS2, MUCL3, MVB12A, MVB12B, MYPN, NCAM1, NCAM2, NEGR1, NEO1, NKX2-6, NLGN2, NOTCH1, NOTCH2, NOTCH3, NOTCH4, NPHS1, NR1D2, NTM, NUDT2, NUP214, OBSCN, OCA2, OIP5, OPCML, OTOP1, OTOP2, OXCT1, P4HA3, PAF1, PALLD, PAPLN, PAX2, PAX3, PAX4, PAX5, PAX6, PAX7, PAX8, PCDH1, PCDH11X, PCDH11Y, PCDH15, PCDH20, PCDH7, PCDH9, PCDHA12, PCDHA6, PCDHB1, PCDHB15, PCDHB7, PDE1A, PDZD2, PGK1, PGLYRP1, PGLYRP3, PGLYRP4, PIEZO2, PIK3AP1, PLCB1, PODNL1, POU2F1, POU2F2, PPARA, PPARD, PPARG, PPM1A, PPP1R16A, PPP1R16B, PPP1R3A, PPP1R3D, PRSS12, PRSS36, PRSS53, PSCA, PTK6, PTPN1, PTPN11, PTPN2, PTPRD, PTPRG, PTPRQ, PXDN, PXDNL, RANGAP1, RAP1GAP, RAPGEF1, RP1, RRM2, RSPH3, RSPH4A, RTN3, RTN4, RUNX1, RUNX2, RUNX3, SAMD11, SCRIB, SDCBP, SDK1, SDK2, SEMA3A, SETD5, SHF, SLC12A2, SLC16A1, SLC16A12, SLC16A14, SLC16A3, SLC16A5, SLC16A6, SLC16A7, SLC16A8, SLC18A2, SLC25A25, SLC29A1, SLC29A2, SLC29A3, SLC30A4, SLC9B2, SMG1, SNAI1, SOS1, SOWAHA, SOWAHC, SOX5, SP1, SP3, SP5, SPART, SPOP, SRMS, STK17B, STMN3, STMN4, STOX1, STOX2, SUSD1, SVEP1, SVOP, SYT10, SYT3, SYT9, TACC1, TACC3, TBX6, TENM1, TENM2, TESK2, THBD, TIA1, TIAL1, TLCD3B, TLR1, TLR10, TLR2, TLR3, TLR4, TLR5, TLR6, TLR7, TLR8, TLR9, TMX1, TMX4, TNK1, TNK2, TPBG, TPP2, TTPAL, ULK1, ULK2, UNC80, USH2A, VLDLR, VSX2, ZBTB12, ZBTB16, ZBTB37, ZBTB41, ZBTB45, ZBTB48, ZBTB7A, ZBTB7B, ZC3H18, ZDHHC14, ZDHHC17, ZNF142, ZNF212, ZNF311, ZNF358, ZNF362, ZNF383, ZNF524, ZNF576, ZNF581, ZNF660, ZNF662, ZNF667, ZNF671, ZNF692, ZNF7, ZNF704, ZNF707, ZNF763, ZNF784, ZNF81, ZNF865, ZP1
